Paper: PMC6161867
Gene lists read by software from the paper's tables and supplementary files (Rummagene). Names were converted to human gene symbols, whatever the organism studied; row order is not kept.

Column: main.nxml--Gene
Caption: https://blast.ncbi.nlm.nih.gov/Blast.cgi for the predicted camel genes showed ∼90% matching with those known in humans (**Table 1**)  BLAST sequence alignment for pluripotency genes in comparison with humanPOU5F1SOX2MYCKLF4NANOGLIN28A
Genes (6): KLF4, LIN28A, MYC, NANOG, POU5F1, SOX2
